Paper: PMC13563502
Source: Rummagene, which extracts columns of genes from supplementary tables. Genes are given as human symbols even where the study used another organism, and not in the table's order.

Column: v1.xml-Table_1-Genes
Genes (18): F9, ATP11C, SPANXN4, MCF2, ARHGAP39, MAGEC3, SPANXA1, MAGEC2, MAGEC1, SPANXB1, SOX3, LDOC1, SPANXD, SPANXA2, FGF13, CXorf66, ZIC3, SPANXC

Column: HUMU-2026-4225263-s001.docx-1-Gene_ID
Genes (6): GAPDH, NODAL, FOXD3, NANOG, CDH1, LIN28A

Column: HUMU-2026-4225263-s001.docx-2-Gene_Target
Genes (37): HPRT1, MAGEC3, MCF2, NOTCH1, SOX3, ISL1, SPANXN4, ZIC3, RPL30, F9, MAGEC1, G6PD, EGR2, MAGEC2, FGF13, PGK1, GAP43, TFRC, POLR1B, SDHA, SOX2, MPZ, CHAT, CXorf66, TUBB, YWHAZ, MNX1, PMP22, POLR2A, OLIG2, GUSB, ATP11C, TBP, LDOC1, CLTC, NES, RPLP0

Column: HUMU-2026-4225263-s001.docx-3-name
Genes (23): COL9A3, CD200, LAGE3, ABITRAM, FAM13A, FOXN3, EPDR1, CNNM2, NUDT14, NEU3, ALB, DONSON, C6orf118, ORC1, ZNF140, PIGX, AXL, MYO19, SOX3, CDC42EP2, NHSL2, CBR3, KLHL36

Column: HUMU-2026-4225263-s002.xls-Supplementary_Table_5-Unnamed_1
Genes (34): EIF1AX, GLRA2, L1CAM, DPYSL2, HUWE1, UBA1, SLC25A6, RPS4X, BEX1, NEFM, ARMCX3, STMN2, RBMX, RTL8C, HS6ST2, PGRMC1, BEX3, GDI1, TMEM35A, SARAF, SMS, GPRASP2, NEFL, TMSB4X, MAGED1, PGK1, ATP6AP2, MTMR9, PDZD4, STMN4, PABPC1, YWHAZ, IDS, DCX

Column: HUMU-2026-4225263-s002.xls-Supplementary_Table_5-Unnamed_2
Genes (30): BEX1, SLC9A6, RPS4X, TSPAN7, DCX, YWHAZ, STMN4, L1CAM, DDX3X, NUDT10, CNKSR2, BEX4, NEFL, HMGB3, GLRA2, STMN2, PABPC1, ARMCX3, CLCN4, TMSB4X, PDZD4, LAPTM4B, NONO, RLIM, IDS, BEX3, SYP, USP11, NEFM, GDI1

Column: HUMU-2026-4225263-s002.xls-Supplementary_Table_7-Unnamed_4
Genes (13): ARHGAP36, STS, FAAH2, HDAC6, PUDP, ARMCX5-GPRASP2, GPRASP2, TMSB15B, MTMR8, SLC25A6, SPRY3, ARMCX4, PDZD4

Column: HUMU-2026-4225263-s002.xls-Supplementary_Table_7-Unnamed_5
Genes (10): ERAS, ARMCX1, IDH3G, ASB12, STS, GPRASP3, TMLHE, IL3RA, PUDP, ARHGAP36

Column: HUMU-2026-4225263-s002.xls-Supplementary_Table_8-Unnamed_3
Genes (7): CFP, HDAC6, WDR13, TMSB15B, FRMPD3, TMEM164, ARMCX3

Column: HUMU-2026-4225263-s002.xls-Supplementary_Table_8-Unnamed_4
Genes (7): TMSB4X, ERAS, PRPS1, ZCCHC18, RTL9, FAAH2, SYN1

Column: HUMU-2026-4225263-s002.xls-Supplementary_Table_9-Unnamed_4
Genes (10): ARHGAP39, TUSC3, NEFL, TDRP, LY6E, XPO7, NRBP2, INTS8, GFUS, CCNE2

Column: HUMU-2026-4225263-s002.xls-Supplementary_Table_10-Unnamed_3
Genes (6): FAM110B, UTP23, CLN8, PINX1, BNIP3L, ZFP41

Column: HUMU-2026-4225263-s002.xls-Supplementary_Table_13-Unnamed_5
Genes (7): LDOC1, KIFC2, LRRC14, ZFTRAF1, SLC33A2, RECQL4, ATP11C
